Paper: PMC11669223 (part 2 of 2)
Gene lists read by software from the paper's tables and supplementary files (Rummagene). Names were converted to human gene symbols, whatever the organism studied; row order is not kept.

Column: 12967_2024_5886_MOESM4_ESM.xls-Ribosome_biogenesis_genes-Ribosome_biogenesis_genes_from_GSEA
Genes (299): AATF, ABCE1, ABT1, BMS1, BOP1, BRIX1, BUD23, BYSL, C1D, C1QBP, CHD7, CUL4A, CUL4B, DCAF13, DDX10, DDX17, DDX18, DDX21, DDX27, DDX28, DDX31, DDX3X, DDX47, DDX49, DDX51, DDX52, DDX54, DDX56, DHX29, DHX30, DHX37, DIMT1, DIS3, DKC1, DROSHA, EBNA1BP2, EFL1, EIF2A, EIF4A3, EIF6, EMG1, ERAL1, ERCC2, ERI1, ERI2, ERI3, ESF1, EXOSC1, EXOSC10, EXOSC2, EXOSC3, EXOSC4, EXOSC5, EXOSC6, EXOSC7, EXOSC8, EXOSC9, FASTKD2, FBL, FBLL1, FCF1, FDXACB1, FRG1, FTSJ3, GAR1, GEMIN4, GLUL, GNL2, GNL3L, GTF2H5, GTF3A, GTPBP10, GTPBP4, HEATR1, HEATR3, HELB, HELQ, IMP3, IMP4, ISG20, ISG20L2, KAT2B, KRI1, KRR1, LAS1L, LSG1, LSM6, LTO1, LTV1, LYAR, MAK16, MALSU1, MDN1, METTL15, METTL16, METTL17, METTL25B, METTL5, MPHOSPH10, MPHOSPH6, MPV17L2, MRM1, MRM2, MRM3, MRPL1, MRPL10, MRPL20, MRPL22, MRPL36, MRPS11, MRPS2, MRPS7, MRTO4, MTERF3, MTERF4, MTG2, MTREX, MYBBP1A, NAF1, NAT10, NGDN, NHP2, NIFK, NIP7, NLE1, NMD3, NOB1, NOC2L, NOC4L, NOL10, NOL11, NOL6, NOL8, NOL9, NOLC1, NOM1, NOP10, NOP14, NOP16, NOP2, NOP53, NOP56, NOP58, NOP9, NPM1, NPM3, NSA2, NSUN3, NSUN4, NSUN5, NUDT16, NUP88, NVL, PA2G4, PAK1IP1, PDCD11, PELP1, PES1, PIH1D1, PIH1D2, PIN4, POP4, POP5, POP7, PPAN, PRKDC, PTEN, PWP1, PWP2, RAN, RBFA, RBIS, RCL1, REXO4, RIOK1, RIOK2, RIOK3, RIOX2, RNASEL, RPF1, RPF2, RPL10, RPL10A, RPL10L, RPL11, RPL14, RPL23A, RPL24, RPL26, RPL26L1, RPL27, RPL3, RPL35, RPL35A, RPL38, RPL3L, RPL5, RPL6, RPL7, RPL7A, RPL7L1, RPLP0, RPP25, RPP30, RPP38, RPP40, RPS10, RPS14, RPS15, RPS16, RPS17, RPS19, RPS2, RPS21, RPS24, RPS25, RPS27, RPS27L, RPS28, RPS5, RPS6, RPS7, RPS8, RPS9, RPSA, RPUSD1, RPUSD2, RPUSD3, RPUSD4, RRP1, RRP12, RRP15, RRP1B, RRP36, RRP7A, RRP8, RRP9, RRS1, RSL1D1, RSL24D1, SAMTOR, SART1, SBDS, SDAD1, SENP3, SHQ1, SIRT7, SLX9, SNU13, SRFBP1, SURF6, SUV39H1, TBL3, TENT4B, TEX10, TFB1M, TFB2M, THUMPD1, TRAF7, TRMT112, TRMT61B, TSC1, TSR1, TSR2, TSR3, URB1, URB2, USP36, UTP11, UTP14A, UTP14C, UTP15, UTP18, UTP20, UTP23, UTP25, UTP3, UTP4, UTP6, VCX, WBP11, WDR12, WDR18, WDR3, WDR36, WDR43, WDR46, WDR55, WDR74, WDR75, XPO1, XRCC5, XRN2, YBEY, ZCCHC4, ZNF622, ZNF658, ZNHIT3, ZNHIT6

Column: 12967_2024_5886_MOESM5_ESM.xlsx-Proteins-Gene_Symbol
Genes (781): A2M, AASDHPPT, ABCB9, ABCD3, ABCF2, ACLY, ACTA2, ACTB, ACTBL2, ACTC1, ACTN4, ACTR1A, ACTR2, ACTR3, ADD1, ADD3, ADRM1, AGK, AHCY, AHNAK, AIF1L, AIFM1, AIMP2, ALB, ALDH1B1, ALDH9A1, ALDOA, AMER3, AMOT, AMOTL1, ARCN1, ARF3, ARF4, ARF5, ARHGEF11, ARL1, ARMCX3, ARPC1A, ARPC1B, ARPC2, ARPC3, ARPC4, ARPC5, ARPC5L, ATAD3B, ATP1A1, ATP2A2, ATP5F1A, ATP5F1B, ATP5F1C, ATP5MF, ATP5MG, ATXN10, B4GALNT3, BCCIP, BCLAF1, BPTF, BUB3, BUD23, BYSL, BZW2, C11orf98, C1QA, C1QB, C1QBP, C3, C4A, C5, C8A, CA2, CACNA2D1, CACNA2D2, CAD, CALD1, CAND1, CANX, CAPRIN1, CAPZA1, CAPZA2, CAPZB, CBLN1, CCAR2, CCDC47, CCNY, CCT2, CCT3, CCT4, CCT6A, CCT7, CCT8, CD55, CD59, CDC5L, CDK1, CDK4, CEMIP2, CEP131, CEP170, CFL1, CFP, CGN, CHCHD3, CHD1, CHORDC1, CKB, CLEC16A, CLIP1, CLPX, CLTC, CNP, CNTN1, COIL, COPA, COPB1, COPG1, COPS6, CORO1C, CORO2A, COXFA4, CROCC2, CS, CSE1L, CSK, CSNK1A1L, CSNK1G1, CSNK1G3, CSNK2A1, CTNNA1, CTNNB1, CTPS1, CTTN, CYC1, DAPK3, DAXX, DBN1, DCAF7, DDB1, DDOST, DDX17, DDX20, DDX21, DDX39A, DDX3X, DDX5, DECR1, DECR2, DEPDC4, DHCR24, DHX15, DHX30, DHX37, DHX9, DLAT, DLST, DNAAF5, DNAJA1, DNAJA2, DNAJA3, DOCK7, DPM1, DSC2, DSG2, DUT, DVL2, DYNC1H1, DYNLL2, EEF1A1, EEF1D, EEF1G, EEF2, EFHD1, EFHD2, EFNA5, EFR3A, EFR3B, EIF2S1, EIF3A, EIF3B, EIF3E, EIF3F, EIF3G, EIF3H, EIF4A1, EIF4A3, EIF4G1, ELAVL2, EMD, ENAH, ENO1, EPB41L2, EPB41L3, EPB41L4B, EPRS1, ERLIN1, EXOSC2, FAF2, FAR1, FARSA, FASN, FAU, FGB, FHL1, FHL2, FLII, FLNA, FLNB, FLNC, FLOT1, FLOT2, FMNL1, FTSJ1, G3BP2, GALK1, GAPDH, GARS1, GAS2L3, GLIPR2, GLUD1, GMDS, GMPPA, GNA11, GNA13, GNAI1, GNAI2, GNAI3, GNAO1, GNAQ, GNAS, GNAZ, GNB1, GNB2, GNB4, GNG12, GNG5, GNL2, GOT2, GPT2, GPX4, GSN, GTF3C3, GTPBP4, GYG1, GYS1, H1-10, H1-3, H2AC20, H2BC21, HACD3, HADHA, HADHB, HMGB1, HMGCL, HNRNPA1, HNRNPA2B1, HNRNPA3, HNRNPAB, HNRNPC, HNRNPD, HNRNPDL, HNRNPF, HNRNPH1, HNRNPK, HNRNPL, HNRNPLL, HNRNPM, HNRNPR, HNRNPU, HNRNPUL1, HPR, HPRT1, HRNR, HSD17B12, HSP90AA1, HSP90AB1, HSP90B1, HSPA1B, HSPA1L, HSPA4, HSPA5, HSPA8, HSPA9, HSPB1, HSPD1, HSPE1, HSPH1, HYCC1, IARS1, IDH3A, IDH3B, IFT172, IGF2BP1, IGLL5, ILF2, ILF3, IMMT, IMPDH2, INF2, IPO5, IPO7, IQGAP1, IRF2BP2, IRS4, ISYNA1, ITPR2, ITPR3, ITPRID2, JUP, KHSRP, KIAA1671, KIF5A, KIF7, KMT5B, KPNA2, KPNB1, KRT1, KRT10, KRT14, KRT2, KRT5, KRT9, LAMTOR1, LAMTOR3, LAMTOR5, LARP4, LBR, LDHA, LDHB, LIMA1, LIN7C, LMNB1, LMNB2, LMO7, LPO, LRCH2, LRCH3, LRP6, LRPPRC, LRRFIP1, LRRFIP2, LSR, LTV1, LUC7L2, LUZP1, LYN, MAD2L1, MAGEB2, MAGED1, MAGED2, MAGOH, MAIP1, MAP4K4, MAP7D3, MAPK6, MAPRE2, MARCKSL1, MATR3, MCM3, MCM5, MCM6, MCM7, MCMBP, MDH1, MDH2, MELTF, METAP2, MFGE8, MIB1, MIF, MLEC, MOXD1, MPRIP, MRE11, MRPL22, MRPS23, MRTO4, MT-CO2, MTHFD1, MYBBP1A, MYH10, MYH14, MYH9, MYL12B, MYL6, MYL6B, MYLK, MYO18A, MYO1B, MYO1C, MYO1D, MYO1E, MYO5A, MYO5B, MYO5C, MYO6, NAA50, NACA, NAP1L1, NAP1L4, NAT10, NCKAP1, NCKIPSD, NDUFA9, NDUFS3, NEXN, NF2, NIFK, NIPAL3, NME1, NME2, NOLC1, NONO, NPM1, NSUN2, NT5DC2, NTPCR, NUCLEOLIN, NUP93, OSBPL8, OXSR1, PA2G4, PABPC1, PABPC4, PACSIN3, PAG1, PAICS, PALM2AKAP2, PALS1, PALS2, PARK7, PARN, PARP1, PATJ, PAWR, PCBP1, PCBP2, PCM1, PCMT1, PCNA, PDHA1, PDHB, PDIA6, PDLIM7, PELP1, PERP, PES1, PEX3, PFKL, PFN1, PFN2, PGAM5, PGK1, PHB1, PHB2, PHGDH, PHLDB2, PI4KA, PIK3CA, PIK3CD, PIP5K1A, PKM, PLBD2, PLS3, PMVK, PNN, PNO1, POLDIP3, POTEF, POTEI, POTEJ, PPA1, PPIA, PPIB, PPP1CA, PPP1CB, PPP1CC, PPP1R12A, PPP1R12B, PPP1R9A, PPP1R9B, PPP3CB, PRDX1, PRDX2, PRDX3, PRDX6, PRKDC, PRNP, PRPF19, PRPF8, PRPS1, PRRC2A, PRSS50, PSMA3, PSMA4, PSMA8, PSMB2, PSMB5, PSMC4, PSMC5, PSMC6, PSMD1, PSMD13, PSMD2, PSMD3, PSMD4, PSMD8, PTBP1, PTGES3, PTPRG, PURA, PYCR2, PYCR3, QARS1, RAB10, RAB11A, RAB5C, RAC3, RACGAP1, RACK1, RAE1, RAI14, RALA, RAN, RANBP6, RANGAP1, RAP1B, RAP2B, RBBP7, RBIS, RBM14, RBM39, RBM4B, RBMX, RCC2, RDX, RFC4, RFC5, RIGI, RIMS1, RNF5, RP2, RPL10, RPL10A, RPL11, RPL12, RPL13, RPL13A, RPL14, RPL15, RPL17, RPL18, RPL18A, RPL19, RPL21, RPL22, RPL22L1, RPL23, RPL23A, RPL24, RPL26, RPL27, RPL27A, RPL28, RPL29, RPL3, RPL30, RPL31, RPL32, RPL34, RPL35, RPL35A, RPL36, RPL36AL, RPL37A, RPL38, RPL4, RPL5, RPL6, RPL7, RPL7A, RPL8, RPLP0, RPLP1, RPLP2, RPN1, RPN2, RPS10, RPS11, RPS12, RPS13, RPS14, RPS15, RPS15A, RPS16, RPS17, RPS18, RPS19, RPS2, RPS20, RPS23, RPS24, RPS25, RPS26, RPS27, RPS28, RPS29, RPS3, RPS3A, RPS4X, RPS5, RPS6, RPS7, RPS8, RPS9, RPSA, RRAS2, RRP12, RTN4RL2, RUVBL1, RUVBL2, SAFB, SAMHD1, SAMM50, SAP18, SAPCD2, SAR1A, SAV1, SCAMP3, SCIN, SDAD1, SEC16A, SEPTIN2, SERBP1, SET, SF1, SF3B1, SFPQ, SFXN1, SLC1A5, SLC25A1, SLC25A10, SLC25A11, SLC25A13, SLC25A3, SLC25A5, SLC25A6, SLC29A2, SLC3A2, SLCO2A1, SLK, SLX9, SMARCA5, SMC4, SMPDL3B, SNRNP200, SNRPA1, SNRPB, SNRPD1, SNRPD3, SON, SPECC1, SPECC1L, SPTAN1, SPTBN1, SPTBN2, SPTLC1, SRPK1, SRPRB, SRRM2, SRSF6, SRSF7, SRSF8, SSB, SSBP1, SSR1, SSR4, STIP1, STRAP, SUGP2, SVIL, SYNE2, TAGLN2, TALDO1, TANC2, TARDBP, TCP1, TDG, TECR, TFAM, TFG, TFRC, THOC2, THOC3, THRAP3, TIMM29, TIMM50, TJP1, TKT, TMA16, TMCO1, TMEM33, TMOD1, TMOD2, TMOD3, TMPO, TOLLIP, TOM1, TOMM40L, TOP1MT, TP53, TPI1, TPM1, TPM3, TPM4, TRA2A, TRA2B, TRIM21, TRIM28, TRIM4, TRIOBP, TRIP13, TRIP6, TRMT10A, TRMT10C, TRMT2A, TSR1, TTC7B, TTLL12, TUBA1A, TUBA1B, TUBA1C, TUBAL3, TUBB, TUBB2B, TUBB3, TUBB4A, TUBB4B, TUBB8, TUFM, TWF2, U2AF1, U2AF2, UACA, UBA52, UBAP2L, ULBP2, ULBP3, UNC45A, UQCRC2, USP10, USP28, UTP14A, VAPA, VAPB, VCP, VDAC1, VDAC2, VDAC3, VIM, WDR6, WDR64, WDR77, WWP1, XPO1, XPO5, XPOT, XRCC5, XRCC6, XRN1, XRN2, YBX1, YBX3, YES1, YTHDF2, YWHAB, YWHAE, YWHAG, YWHAH, YWHAQ, YWHAZ, ZC3HAV1, ZNF844

Column: 12967_2024_5886_MOESM5_ESM.xlsx-Proteins-PCDH_protein
Genes (735): A2M, ABCB9, ABCD3, ABCF1, ABCF2, ACADM, ACLY, ACSL3, ACTB, ACTBL2, ACTC1, ACTG2, ACTN1, ACTN4, ACTR10, ACTR1A, ACTR2, ACTR3, ACTR3B, ADD1, ADD2, ADD3, AFAP1, AFDN, AGK, AHNAK, AIF1L, AIFM1, AIMP2, AKAP8L, ALB, ALDH1B1, ALDOA, AMOT, AMOTL1, ANO7, ARF4, ARF5, ARHGAP11B, ARHGEF1, ARHGEF11, ARL1, ARL8B, ARPC1A, ARPC1B, ARPC2, ARPC3, ARPC4, ARPC5, ARPC5L, ATAD3B, ATP1A1, ATP2A2, ATP5F1A, ATP5F1B, ATP5F1C, ATP5MF, ATP5MG, ATP5PB, ATP6AP1, BAG2, BCL11A, BCLAF1, BPTF, BSG, C1QA, C1QB, C1QBP, C3, C3orf38, C4A, C5, CACNA2D1, CACNA2D2, CAD, CALD1, CALR, CAND1, CANX, CAPRIN1, CAPZA1, CAPZA2, CAPZB, CBLN1, CBS, CCNY, CCT2, CCT3, CCT4, CCT5, CCT6A, CCT7, CCT8, CD109, CD55, CD59, CDC37, CDK1, CDK4, CEP131, CEP170, CEP55, CFAP53, CFL1, CFP, CGN, CHD3, CLDND1, CLTC, CNP, CNTN1, COIL, COPA, COPB1, COPG1, CORO1C, COXFA4, CRACD, CS, CSE1L, CSK, CSNK1A1L, CSNK1G1, CSNK1G3, CSNK2A1, CTNNA1, CTNNB1, CTNND1, CTPS2, CTTN, CYB5R3, CYFIP1, DAAM1, DAPK3, DARS1, DBN1, DBNL, DCAF7, DCTN1, DCXR, DDX10, DDX17, DDX20, DDX21, DDX39A, DDX3X, DDX5, DDX6, DECR1, DHX15, DHX29, DHX30, DHX9, DIS3, DLAT, DLD, DLST, DNAAF5, DNAJA1, DNAJA2, DOCK7, DPM1, DSC2, DSG2, DSP, DST, DYNC1H1, DYNLL2, EEF1A1, EEF1B2, EEF1G, EEF2, EEPD1, EFHD1, EFHD2, EFNA5, EFR3A, EIF3A, EIF3B, EIF3D, EIF3G, EIF3H, EIF3I, EIF4A1, EIF4G1, EIF4G2, ELAVL1, EMD, ENAH, ENO1, EPB41L2, EPB41L3, EPB41L5, EPRS1, ERBIN, ERC1, ERLIN1, FAF2, FARP1, FASN, FBLL1, FGB, FGG, FHL1, FHL2, FKBP4, FLII, FLNA, FLNB, FLNC, FLOT1, FLOT2, FUS, FYN, G3BP1, G3BP2, GAPDH, GARS1, GART, GAS2L3, GCN1, GJA1, GNA11, GNAI1, GNAI2, GNAI3, GNAS, GNAZ, GNB1, GNB2, GNB4, GNG12, GNG5, GNG7, GSN, GSPT1, GSTM3, GTF2I, GTF3C1, GTF3C3, GYG1, GYS1, H1-3, H2AC20, H2BC21, HADHB, HDAC1, HNRNPA1, HNRNPA2B1, HNRNPA3, HNRNPC, HNRNPD, HNRNPF, HNRNPH1, HNRNPK, HNRNPL, HNRNPM, HNRNPU, HPRT1, HRNR, HSD17B10, HSD17B12, HSP90AA1, HSP90AB1, HSP90B1, HSPA1B, HSPA1L, HSPA4L, HSPA5, HSPA8, HSPA9, HSPB1, HSPD1, HSPH1, HUWE1, HYCC1, IARS1, IDH3A, IGF2BP1, IGLL5, ILF2, ILF3, IMMT, INF2, IPO4, IPO7, IPO9, IQGAP1, IRF2BP2, IRS4, ISYNA1, ITIH4, ITPR2, ITPR3, ITPRID2, JUP, KCTD12, KHDRBS1, KHSRP, KIAA1671, KIDINS220, KIF2A, KIF5B, KIF7, KMT5B, KPNA5, KPNB1, KRAS, KRT1, KRT10, KRT14, KRT2, KRT5, KRT9, LAMTOR1, LAMTOR3, LARP4, LARP4B, LBR, LDHA, LDHB, LIMA1, LIN7C, LMNB1, LMO7, LRCH2, LRCH3, LRPPRC, LRRC10B, LRRFIP1, LRRFIP2, LUC7L2, LUC7L3, LUZP1, LYN, MAGED1, MAIP1, MAPRE2, MARS1, MATR3, MCM3, MCM4, MCM5, MCM7, MCMBP, METAP2, MIB1, MICA, MICAL3, MLEC, MOXD1, MPDZ, MPP7, MPRIP, MROH7, MSH6, MT-CO2, MTCH2, MTFR1, MTHFD2, MYBBP1A, MYH10, MYH14, MYH9, MYL12B, MYL6, MYL6B, MYLK, MYO15A, MYO18A, MYO1B, MYO1C, MYO1D, MYO1E, MYO5A, MYO5B, MYO5C, MYO6, NACA, NAT10, NCAPG2, NCKAP1, NCKIPSD, NDUFS1, NDUFS2, NEFM, NEXN, NF2, NGDN, NIN, NME1, NME2, NOLC1, NONO, NOP2, NPM1, NRF1, NSUN2, NTPCR, NUCLEOLIN, NUDT21, NUMA1, NUP153, NUP205, NUP58, NUP93, OGT, OSBPL6, OSBPL8, OSTC, PA2G4, PABPC1, PABPC4, PACSIN3, PAG1, PAICS, PALM2AKAP2, PALS1, PARP1, PATJ, PAWR, PCBP1, PCBP2, PCM1, PCMT1, PCNA, PDHA1, PDIA6, PEF1, PELP1, PERP, PFKL, PFN1, PFN2, PGAM5, PHB1, PHB2, PHGDH, PHLDB2, PI4KA, PIK3CA, PIK3CG, PIK3R1, PIP5K1A, PKHD1, PKM, PKP2, PKP4, PLBD2, PLEKHG3, PLS3, PNN, POLD1, POTEF, POTEI, POTEJ, PPIA, PPM1L, PPP1CA, PPP1CB, PPP1CC, PPP1R12A, PPP1R12B, PPP1R15A, PPP1R9A, PPP1R9B, PRC1, PRDX1, PRDX2, PRDX4, PRDX6, PRICKLE1, PRKDC, PRNP, PRPF19, PRPF8, PRPS1, PRRC2A, PRRC2C, PRSS3, PSMA3, PSMA4, PSMA5, PSMA6, PSMA8, PSMB5, PSMC2, PSMC3, PSMC4, PSMC5, PSMD1, PSMD13, PSMD2, PSMD6, PSMD8, PTBP1, PTPN11, PTPN14, PTPRG, PUM1, RAB35, RAC1, RACGAP1, RACK1, RAI14, RALY, RAN, RAP1B, RARS2, RBBP7, RBM14, RBM26, RBM39, RBMX, RDX, RFC4, RIC8A, RNF5, RO60, ROCK1, RP2, RPL10, RPL10A, RPL11, RPL12, RPL13, RPL13A, RPL14, RPL15, RPL17, RPL18, RPL18A, RPL19, RPL21, RPL22, RPL22L1, RPL23, RPL24, RPL26, RPL27, RPL27A, RPL28, RPL29, RPL3, RPL30, RPL31, RPL32, RPL34, RPL35, RPL35A, RPL36, RPL36AL, RPL38, RPL4, RPL5, RPL6, RPL7, RPL7A, RPL8, RPLP0, RPLP1, RPN1, RPS10, RPS11, RPS12, RPS13, RPS14, RPS15A, RPS16, RPS17, RPS18, RPS19, RPS2, RPS20, RPS23, RPS24, RPS25, RPS26, RPS28, RPS3, RPS3A, RPS4X, RPS5, RPS6, RPS7, RPS8, RPS9, RPSA, RRAS2, RRM1, RSPRY1, RUVBL1, SAFB, SAP18, SAPCD2, SAV1, SBDS, SCAMP3, SEL1L2, SEPTIN14, SERBP1, SF3A3, SF3B1, SFPQ, SFXN1, SIPA1L1, SLC1A5, SLC25A1, SLC25A10, SLC25A11, SLC25A13, SLC25A3, SLC25A5, SLC25A6, SLC3A2, SMARCC1, SMC3, SMC4, SMPDL3B, SNRNP70, SNRPA1, SNRPB, SNRPD3, SPECC1, SPECC1L, SPTAN1, SPTBN1, SPTBN2, SPTLC1, SRGAP2, SRP72, SRPRB, SRRM2, SRSF6, SRSF7, SRSF8, SSBP1, SSR4, STOML2, STRAP, SUPT16H, SVIL, SYNCRIP, SYNE2, TARDBP, TCP1, TECR, TFG, THOC3, THRAP3, TIMM50, TJP1, TMCO1, TMEM33, TMEM43, TMOD1, TMOD2, TMOD3, TMPO, TOLLIP, TOM1, TOMM40L, TOP1MT, TOP2A, TPI1, TPM3, TPM4, TPP2, TPX2, TRA2B, TRIM21, TRIM28, TRIP12, TRIP13, TRMT10C, TSGA10IP, TSLIG3A, TTC7B, TUBA1A, TUBA1B, TUBA1C, TUBAL3, TUBB, TUBB2B, TUBB3, TUBB4B, TUBB6, TUBB8, TUBG1, TUFM, TWF1, TWF2, TXN, U2AF1, UACA, UBA52, UBAP2L, UCK2, UGT1A9, ULBP2, ULBP3, UMPS, UNC45A, UQCRC2, UQCRQ, USP10, USP28, USP9X, VAPA, VAPB, VASP, VCP, VDAC2, VDAC3, VIM, WDR6, WWC3, XPO1, XPO5, XPOT, XRCC5, XRCC6, XRN2, YBX3, YES1, YTHDF2, YWHAB, YWHAE, YWHAG, YWHAQ, YWHAZ, ZC3HAV1, ZDHHC5, ZNF189, ZNF844

Column: 12967_2024_5886_MOESM5_ESM.xlsx-去除PCDH-Gene_Symbol
Genes (17): AHCY, BUD23, BYSL, GNL2, GTPBP4, IPO5, MDH2, MRTO4, PARN, PNO1, RAB10, RPL23A, RRP12, SLX9, TPM1, TSR1, YBX1
